Paper: PMC9745174 (part 4 of 4)
Source: Rummagene, which extracts columns of genes from supplementary tables. Genes are given as human symbols even where the study used another organism, and not in the table's order.

Column: Table_3.xlsx-GSE8157-turquoise-ZBTB38
Caption: Yellow, Blue, Brown, Red, Green, Turquoise, and Grey ( Figures 1E, F , see **Supplemental Table 3**)  Click here for additional data file
Genes (163): ABL2, ALPI, ANKRD44, AP2A2, AP2M1, AP3B2, AP3M2, APAF1, AQP5, ARHGAP10, ATG101, ATP6V0A1, ATP6V0D1, ATP6V1C2, BAD, BSG, CAMK1G, CAMSAP2, CAPN13, CAPN8, CASP1, CD44, CDC37, CDKL5, CHMP4C, CLDN2, CLN3, COL1A1, CX3CL1, DAOA, DAXX, DEPDC5, DLC1, EIF4G1, EPAS1, EPHA1, EPHA3, ERBB3, ERN1, EXOC3L1, FGF21, FGFR2, FGFR3, FIS1, FKBP8, FOXM1, GAPDHS, GFAP, HCRT, HDAC8, HIF1AN, HRAS, HTRA2, IFNA14, IFNA2, IFT88, IGF1R, IL36G, IL6, INSRR, IRF3, ITPR3, KAT5, KCNIP1, KDELR2, KEAP1, KISS1, KLHL18, KLHL4, KRT18, KRT84, LAMTOR2, LDLR, MAD1L1, MAP1LC3C, MAPK7, MARK4, MLST8, MST1, MVB12A, MYO6, NCAPD3, NDRG2, NFKBIB, NKX2-3, NLRP13, NLRP14, NPAS2, P4HB, PARD3, PARL, PDE10A, PEX14, PEX3, PHF23, PIK3R2, PIK3R4, PKLR, PKN3, PLCG1, PLK1, PMAIP1, PNPLA5, POC1A, PPP1CA, PPP1R15A, PPP2R1A, PPP2R2B, PPP2R2C, PPP2R2D, PPP4C, PRKCD, PRKCE, PRKN, PRMT1, PTPA, QSOX1, RAB24, RAB5C, RAD51, RIPK2, RIPK3, RNASEL, RNF166, RPL15, RRAGC, SEC24C, SESN2, SH3GLB2, SHC4, SIDT2, SIRT4, SLC1A1, SLC1A5, SLC1A7, SLC29A1, SLC5A5, SLC7A11, SLC7A8, SLC7A9, SNF8, SNX1, SPATA31E1, SPINK1, STAT3, STBD1, STING1, TBC1D5, TECPR1, TLR2, TLR4, TLR7, TMEM208, TOLLIP, TP73, TRAPPC8, TRPA1, TSPO, USP36, VPS18, WDR24, WRN, YES1

Column: Table_3.xlsx-GSE43264-blue-YWHAZ
Caption: Yellow, Blue, Brown, Red, Green, Turquoise, and Grey ( Figures 1E, F , see **Supplemental Table 3**)  Click here for additional data file
Genes (110): ACAP2, ADRM1, ANGPT2, AP1S1, ARFGEF2, ARL3, ATR, ATXN7, BAD, BAG3, BCLAF1, CANX, CAPN2, CASP10, CD46, CDK13, CDK17, CELF2, CLPP, CLTA, CLTB, CLTC, CLU, COL6A1, CYB5A, DDIT3, DICER1, DNMT1, EPHA4, EXOC1, EXOC2, EXOC5, FIS1, GFER, GOPC, HERC1, HIPK3, HLTF, HSD17B4, HSP90AA1, HTRA2, IARS1, IGF1R, IKBKB, IL33, ITGA6, ITPR1, ITPR3, JAK2, KIF5B, LAMP1, LAMTOR1, LAMTOR2, MAP2K1, MAP4K5, MAPK3, MED19, MEF2A, MFSD8, MLST8, MTDH, NEDD4, NPC1, NUPR1, OGT, PHB2, PICALM, PIK3C2A, PIKFYVE, PKN2, PPP2R5C, PPP3CA, PRMT3, RAB5A, RAB5C, RASD2, RIGI, SEC23A, SLC7A6, SNAPIN, SNRK, SPARC, SRP54, SSNA1, STAM, STAT1, STAT3, SYNJ1, TARDBP, TEP1, TEX264, TMEM41B, TRADD, TRAPPC10, TRAPPC6B, TRAPPC8, TRIM17, TRIM22, TUBGCP4, UBQLN1, USP33, USP8, VPS13A, VPS13C, VPS36, VPS4B, WDFY3, XPO1, YAP1, YME1L1

Column: Table_3.xlsx-GSE43264-green-YOD1
Caption: Yellow, Blue, Brown, Red, Green, Turquoise, and Grey ( Figures 1E, F , see **Supplemental Table 3**)  Click here for additional data file
Genes (71): ACTA2, AEN, AGFG1, ALPG, AMBRA1, ARF6, ATF6, ATM, BDNF, CAB39, CDK16, CDK5RAP3, CLDN2, COPZ2, CSNK2A2, CTSE, DCN, EI24, ERBB3, EXOC8, FAS, HIF1A, IFI16, IFI27, ITGB3, ITGB4, KDM4A, KIF25, KRT71, LYST, MAP2K5, MCOLN1, MTMR6, NFE2L2, NFKB1, NLRP2, NOD1, NRG2, NTRK2, OFD1, PCK2, PHB1, PLEKHF2, POLDIP2, PPP2R5D, PRMT1, PRR5, PTGER4, RAB1B, RAC3, RARRES2, REL, RICTOR, SEC24D, SH3GL3, SIRT4, SIRT6, SLC29A1, SLC7A10, SLC7A8, SMCR8, SMG1, STUB1, TAB2, TLE5, TNFAIP3, TNFRSF10B, TOM1, TRIM38, TUFM, VPS37D

Column: Table_3.xlsx-GSE43264-red-WNK1
Caption: Yellow, Blue, Brown, Red, Green, Turquoise, and Grey ( Figures 1E, F , see **Supplemental Table 3**)  Click here for additional data file
Genes (52): APAF1, APOA1, ARFGEF1, ARHGEF9, C1QBP, CAPN13, CCNE1, CCNG1, CPT1C, CTSD, EP300, ETS1, GATAD2A, HTR2B, IL23A, JAK1, JMJD6, KLHL18, KRT6C, KRT84, LDLR, MAP1LC3A, MTMR1, MTMR3, MX2, NCOA3, NLRP5, NOTCH3, PAK2, PAK6, PAN3, PDCD4, PLSCR1, PML, PRKDC, PTPA, ROS1, SIK1, SLC27A4, SMPDL3B, SNAP29, STK38, TBC1D7, TCF20, TCHP, TMED10, TNFRSF1A, TP53INP1, TRAPPC3, TSG101, VPS37B, VRK2

Column: Table_3.xlsx-GSE106724-black-WNT3A
Caption: Yellow, Blue, Brown, Red, Green, Turquoise, and Grey ( Figures 1E, F , see **Supplemental Table 3**)  Click here for additional data file
Genes (52): ACSS2, AIM2, ALDH2, ALPI, ANK1, AP1G1, ASIC1, ATG2B, BAK1, BBC3, CAMK2A, CAV1, CCL2, CDH1, CDK1, CDK16, CHMP2B, DEPTOR, EPHA4, EXOC6B, FNBP1L, GCA, GPR137B, HERC1, HMGB4, JAK2, KRT8, MAP3K14, MAP4K3, MLXIPL, NGF, NR2C2, PDCD6IP, PINK1, PPP2R5E, PRKAA1, PYCARD, RAB3GAP1, RB1CC1, RGL1, SBF2, SGK1, SIRT5, SMAD2, STK38, TBKBP1, TP53BP2, TRIM22, TRIML2, UGT2B4, VPS28, VTI1B

Column: Table_3.xlsx-GSE106724-blue-ZFYVE1
Caption: Yellow, Blue, Brown, Red, Green, Turquoise, and Grey ( Figures 1E, F , see **Supplemental Table 3**)  Click here for additional data file
Genes (112): ACACB, ACTG1, ADH5, AGO2, AKT2, AP2M1, ARHGEF17, ARNT, ATG13, ATP6V1D, ATP6V1E1, ATP6V1G1, BAMBI, BCR, BRD4, CAMK2G, CAPN1, CCDC92, CDK11B, CDKN1B, CELF1, CSNK1D, CSNK1G2, CTSA, CTTN, DMPK, DVL2, DVL3, EEF2, EGFR, EIF4G1, EMD, EPN2, FLII, FUS, GAK, GBF1, GOLGA2, GPR137, GRAMD1B, GSK3A, HGS, HSF1, HSPG2, HUWE1, ITGA3, ITGA5, KDELR1, LAMP1, LARP1, LGALS3, LPIN2, MAPK7, MTA1, MYO1C, NEDD4, NFE2L1, NPM1, NR4A1, NSFL1C, PABPN1, PDCD10, PIK3C3, PLCG1, PPP2R1A, PRKCSH, PRKCZ, PRPF8, PSAP, RAC1, RAF1, RELA, RPTOR, RUBCN, RUSC1, SAR1A, SCFD1, SH3BP4, SLC38A9, SMAD4, SMAD7, SMARCA4, SOS1, SPARC, SREBF1, SRP54, TAB3, TBC1D17, TBK1, TCF3, TEP1, TGFBRAP1, TM9SF4, TNFRSF1A, TRIM8, TSC2, UBE2H, UBE2I, UBE2J2, ULK1, USP10, USP22, VCP, VHL, VPS13D, VPS26A, VPS26B, VPS29, VPS37A, VPS45, WDR41, YAP1

Column: Table_3.xlsx-GSE106724-turquoise-ZNF766
Caption: Yellow, Blue, Brown, Red, Green, Turquoise, and Grey ( Figures 1E, F , see **Supplemental Table 3**)  Click here for additional data file
Genes (109): ABCA1, ABCG1, AP2A1, AP3D1, ARHGAP10, ARHGAP26, ATG12, ATG16L1, ATP6V1B2, ATXN2, BAX, BIRC2, BIRC6, BSCL2, CANX, CDK13, CDKN2A, CELF2, CHMP4A, CLN3, COL1A1, CSNK2A2, DAB2IP, DDIT4, DNAJA3, DNAJB9, DNAJC12, DRC9, DRD2, EIF4G2, EPHA5, ERBB3, EXOC2, EXOC4, FBP1, FBXO2, FLT1, GAA, GATAD2A, GRIN2B, HDAC4, HSPA6, JAK1, KCNB1, KDM4B, KIF25, KRT18, KSR1, LMNA, LRSAM1, MAN2A2, MAP3K11, MCOLN1, MFF, MINK1, MTM1, MUC5AC, MYLK, NACC1, NOTCH1, NR3C1, PEBP1, PELP1, PER1, PKN2, PLA2G5, POC1B, PRKACA, PRKDC, PRR5L, PTK6, PTPRS, RAB11A, RAB3GAP2, RACK1, RIGI, RNF216, RNF41, RUNX2, RUNX3, SEC16B, SEC22B, SHC1, SHC4, SIX1, SLC7A11, SLC7A8, SNAPIN, SNRNP70, SNX14, SPTLC1, STK38L, STXBP2, TARDBP, TET2, TFEB, TGFB2, TMEM150A, TNRC6C, TNS2, TOMM7, TRAF4, TRIM11, TRIM38, TSG101, UBASH3B, UBB, VMP1, WAC

Column: Table_3.xlsx-GSE106724-yellow-WRN
Caption: Yellow, Blue, Brown, Red, Green, Turquoise, and Grey ( Figures 1E, F , see **Supplemental Table 3**)  Click here for additional data file
Genes (65): ABHD5, ALDH1A3, AP2S1, APP, AR, ARF6, ATP6V0E1, ATP6V1A, BOK, BRCA1, CA9, CAPN2, CHKA, CRHR1, DAXX, DMXL2, ESR1, FBXO7, FBXW7, FEZ1, FKBP8, FOXO3, GABARAPL2, GOLGA4, HDAC5, HSPB7, HTR2B, ID3, IL23A, KLHL22, KLHL8, LPIN3, MAP1B, MARK2, MTDH, MX1, NAF1, NFE2L3, NHERF1, NPAS2, PDE10A, PEX5L, PHF23, PPP2R1B, PRKN, PSEN1, PTP4A3, RAB7A, RALGAPA2, RASSF1, RICTOR, RPS19, RPS27L, SH3GL3, SIDT1, SIK3, SIPA1L3, TAGLN, TPR, TRIM27, TXN, UBE2D3, UBQLN4, VPS13B, VPS37B

Column: Table_5.xlsx-Supplemental_Table_5-Unnamed_0
Caption: be closely related to PCOS dysfunction. The expression of hub ATGs is provided in **Supplemental Table 5**  Click here for additional data file
Genes (25): AIM2, ANGPT2, ANKRD44, ATP6V0E1, BRCA1, CCL2, COL6A1, FBXO7, FKBP8, FOXO3, HTR2B, ID3, KIF25, LDLR, MAP1B, MTCL2, NFE2L3, PEX5L, RAB7A, SLC7A10, STXBP2, TAGLN, TPR, TXN, VPS37B
